Paper: PMC13581392
Source: Rummagene, which extracts columns of genes from supplementary tables. Genes are given as human symbols even where the study used another organism, and not in the table's order.

Column: NIHMS2180045-supplement-2.xlsx-Down-Gene_names
Genes (47): ATP6V1A HLA-C AIMP2 AEBP1 SF3B6 S100A16 FTH1 SNX8 SLC12A5 OLFML1 EHD3 PRSS23 RPS29 GPX1 PRPF19 CPZ H1-10 PSMD1 CMPK1 ITGA5 LTBP4 RPLP2 DLST DNAJC11 H1-3 PRDX3 VPS26B ADGRA2 EGFR NT5E ATP1A1 RAB10 RECK NIBAN2 PRDX5 ADD3 MRC2 EHD4 H1-2 SPARC HLA-A CCT7 NCLN THY1 ITGB6 RPS25 PSME2

Column: NIHMS2180045-supplement-2.xlsx-Up-Gene_names
Genes (19): VNN1 SEC24B DAZAP1 COL4A2 HSD17B2 COL7A1 HGF LAMB1 MYH11 ANP32E MCU ANO10 NUP205 CLU DES STAT5B COL18A1 RAB23 PELP1
